Paper: PMC11841202
Gene lists read by software from the paper's tables and supplementary files (Rummagene). Names were converted to human gene symbols, whatever the organism studied; row order is not kept.

Column: mmc2.xlsx-3-Unnamed_9
Genes (41): CDH1, CD200, PVR, FLT3, PROS1, SPP1, SELPLG, TNF, OSM, MIF, CD86, ALCAM, F11R, SCGB3A2, ENTPD1, CD6, GRN, ICOS, PTPRC, PECAM1, SELL, THY1, APP, FASLG, IL1A, CD80, FCER2, BTLA, CD226, IL16, EGF, CD96, THBS1, CHDH, FN1, IBSP, TNFSF12, SEMA3F, CRYGC, CD22, IGF1

Column: mmc9.xlsx-10-Unnamed_9
Genes (19): CRYGC, TNFRSF9, IBSP, THBS1, MIF, PTPRC, TNF, PECAM1, FN1, CD80, SEMA3F, PROS1, GRN, APP, SPP1, THY1, SELPLG, CHDH, F11R

Column: mmc10.xlsx-13-Unnamed_1
Genes (330): TYMP, TCEAL9, PRDX1, EGR1, CXCL8, UBE2C, CCR7, NDUFS6, CCL7, WARS1, TNFRSF1B, CCL8, TUBA1B, ALOX5AP, CHORDC1, SLC2A3, EHD1, S100A12, CXCL10, SERPINH1, ALAS1, NPL, DNAJA1, ALDH2, SMC4, BCL2A1, HSPA5, ATP5MC3, S100A9, LGALS3, SMC2, SOD2, IER5, FABP5, RRAD, HSPA6, HSPB1, FCGR3A, PNRC1, HLA-DMB, ANXA4, ARL4C, RNF213, RETN, HLA-DRB1, STAT1, LAP3, ZNF331, CACYBP, STIP1, NFKBIA, GBP4, NLRP3, VAT1, CTSC, FN1, OLFML2B, FCAR, HMOX1, HSPA1B, PTMS, VAMP5, PLAUR, AIF1, MRC1, GM2A, S100B, SLCO2B1, APOBEC3A, TOP2A, PPA1, HLA-DRA, UBC, CCT5, IL4I1, NR4A1, S100A4, HLA-DRB5, SLAMF7, TIMP1, BAG3, MRPL18, MIS18BP1, SOAT1, RGS1, ME2, SNX2, SDS, UBB, CXCL2, BTG1, GADD45B, CD93, PPARG, MMP9, CCL20, APOE, NAMPT, CITED2, STMN1, TK1, IL1B, SLIRP, PSME2, CIRSR, RRM2, CYP27A1, AP2S1, GPAT3, NR1H3, ANP32B, TNFSF14, CST3, VSIG4, CYBB, LAMP1, CST7, AXL, CCL4L2, CCL18, CALR, ATOX1, GBP1, PHLDA1, FOSB, TREM2, IFITM3, MX2, THBS1, BLVRB, CD81, IL7R, HLA-DPB1, RGS2, EREG, CD52, MARCO, TFRC, PEBP1, CTSL, SERPINB2, CTSZ, IER3, FABP4, TGFBI, IFI44L, ACSL1, SNAP23, IL1RN, NUCKS1, MGST3, PTGS2, EVL, HLA-DQB1, PHLDA3, CSTB, TPX2, CD9, HILPDA, TYMS, LTA4H, SLC25A37, CD59, HMGB1, HSP90AA1, PCNA, MACROH2A1, INSIG1, PKIB, CKS1B, PYCARD, C12orf57, SGK1, RSAD2, LY6E, AQP3, PTGES3, PSMB9, TNFSF13B, KCTD12, CLEC7A, SPN, LAMP3, HBB, PCLAF, FKBP4, NDUFB2, ACP2, SPP1, ISG15, S100A13, FTL, CCL4, G0S2, CFD, CPVL, MX1, CTSD, CD36, ZFP36L2, CALM2, DNAJB1, HSP90B1, IL3RA, GBP5, SAMHD1, CHI3L1, HSPA8, IFIT3, CENPF, C1QB, MS4A6A, VEGFA, SH3BGRL3, COXFA4L3, SNRPE, FBP1, LPL, PLA2G7, PMP22, ATP5ME, MSR1, IL6, S100A8, C1QA, AQP9, REL, DUT, HSPD1, RNASE6, GPNMB, NUSAP1, ZFP36, H2AZ1, A2M, SCD, DNAJA4, IFI27, HMGN2, SPINT2, NAP1L1, DAB2, TSPYL2, PLD3, PLTP, AHSA1, TNFAIP3, TNIP3, TENT5A, NCEH1, DNAJB6, GPR183, HLA-DPA1, HLA-DQA2, PSAP, LIPA, AREG, ENTPD1, CCL3, PDLIM1, ACP5, HSPA1A, ADAMDEC1, LGMN, HSPH1, CRIP1, RNASE1, DNAJB4, GRN, TUBB, CD55, CEBPD, VMO1, CD86, GCHFR, HSP90AB1, CCL2, TXNRD1, MARCKS, FOS, LYZ, MCEMP1, TXNIP, HSPE1, CXCL5, CXCL1, ALOX5, FGL2, CCL3L3, ZFAND2A, ARHGAP18, SERPINE1, TSPO, TNFAIP6, SLC5A3, CD84, CALHM6, CRYAB, TNFSF10, IFIT2, CD163, IFITM2, H4C3, CTSB, FKBP1A, PTTG1, SERPINB9, NME1, CXCL3, CDKN1A, NR4A3, CSF2RA, EPSTI1, APOC1, MMP12, CAPG, HLA-DQA1, TCP1, MKI67, NUPR1, CXCL9, PNPLA6, IDO1, CD74, C1orf54, C1QC, PA2G4, VCAN, DDIT4, PLBD1
